Gene lists read by software from the paper's tables and supplementary files (Rummagene). Names were converted to human gene symbols, whatever the organism studied; row order is not kept.

Genes (79): AARD, ABCC8, ACSL3, ADAT3, ATCAY, BARX2, CACNA1H, CHCHD10, CLSTN2, CPNE1, CRB3, CTNNA2, DIRAS1, DISP2, DPH1, DPP6, ESRP1, FAM174B, FRZB, G6PC2, GALNT18, GLP1R, GPR27, HEPACAM2, HSPA1A, HSPA5, JPH3, KCNB2, KIRREL2, LIN7B, LMO1, MAOB, MAP7, MAST1, MLXIPL, MRPL53, MRPS6, MT3, MTMR7, NKX2-2, NPY, P2RY1, PCDH10, PCLO, PCSK1, PGBD5, PPP1R1A, PPP1R3E, PPP2R2C, PRSS16, RCAN2, REC8, RFX6, RGS11, RGS7BP, RNF213, SCGN, SCO2, SCRT1, SHC3, SLC10A3, SLC2A13, SLC37A1, SLC7A14, SLC7A4, SNCB, SNURF, SNX22, STK32A, SYNE4, SYNJ2BP, SYT4, TMEM151A, TMEM179, TMEM179B, UBL4A, VAT1L, VSTM2L, WRAP73
Column: 41467_2022_32425_MOESM7_ESM.xlsx-工作表1-BEAR-geneID
Caption: Pancreatic islets comprise several cell types, including α-cells (**3**)  Dataset 3

Genes (67): ABCA7, AGR2, AMFR, ATF3, ATF4, ATF6, ATF6B, BAK1, BAX, BFAR, BHLHA15, BOK, CALR, CALR3, CANX, CASP12, CCND1, CDK5RAP3, CLGN, COPS5, CREB3, CREB3L1, CREB3L2, CREB3L3, CREB3L4, CREBRF, DDRGK1, DERL1, DERL2, DERL3, DNAJC3, EIF2A, EIF2AK2, EIF2AK3, EIF2AK4, EP300, ERMP1, ERN1, ERN2, ERO1A, FICD, HERPUD1, HERPUD2, IFNG, NCK1, NCK2, NFE2L2, PARP16, PDIA6, PIK3R1, PTPN1, PTPN2, RNF121, SELENOS, SERP1, SERP2, STC2, STUB1, TBL2, TMED2, TMEM33, TMTC4, UFL1, VAPB, WFS1, XBP1, YOD1
Column: 41467_2022_32425_MOESM6_ESM.xlsx-工作表1-UPR_signature_GO_0030968
Caption: In the acute response, we identified 798 mRNAs (11.5%) with increased and 300 mRNAs (4.3**2**)  Dataset 2

Paper: PMC9360004
